Paper: PMC11374806
Gene lists read by software from the paper's tables and supplementary files (Rummagene). Names were converted to human gene symbols, whatever the organism studied; row order is not kept.

Column: 41598_2024_71714_MOESM1_ESM.docx-2-Entrez_Gene_Symbol; 41598_2024_71714_MOESM1_ESM.docx-4-Entrez_Gene_Symbol
Genes (14): BMPER C7 CSF1 CXCL13 CXCL8 GDF15 GHR PRSS1 SERPINF2 SOD1 TFF3 TNFSF15 TNNT2 XCL1

Column: 41598_2024_71714_MOESM1_ESM.docx-8-protein_name
Genes (28): CSF1 CSF1R CSNK2A1 CSNK2A2 CSNK2B CXCL1 CXCL13 CXCL2 CXCL5 CXCL8 CXCR1 CXCR2 GDF15 GH1 GHR IL34 JAK2 PRSS1 SERPINF2 TFF3 TNFRSF25 TNFRSF6B TNFSF15 TNNC1 TNNI3 TNNT2 XCL1 XCR1
